Source: Rummagene, which extracts columns of genes from supplementary tables. Genes are given as human symbols even where the study used another organism, and not in the table's order.

Genes (7): CCN1 ITM2B ITM2C MAP1LC3B SQSTM1 TFRC TMEM59
Column: 44321_2025_371_MOESM2_ESM.xlsx-Table_EV1-Targeting_genes

Genes (9): ACAN CXCL2 CXCL8 IL5 IL6 MMP13 MMP14 MMP3 VEGFA
Column: 44321_2025_371_MOESM3_ESM.xlsx-Table_EV2-Genes

Paper: PMC12905291
